Gene lists read by software from the paper's tables and supplementary files (Rummagene). Names were converted to human gene symbols, whatever the organism studied; row order is not kept.

Genes (10): TLCD5, CLU, CACNA1A, AGPAT1, SEMA6A, POMP, CNTNAP2, FBLN5, RBMS3, LOXL1
Column: v1.xml-Table_1-Gene

Genes (9): FOS, WNT3A, MAPK3, APEX1, BMP4, EGR3, EGR2, FOSB, EGR1
Column: v1.xml-Table_2-Gene

Genes (14): POMP, CACNA1A, CLU, ARHGEF12, APPBP2, LAMC2, APOE, LAMA5, MFAP3, ALDH1A1, C3, MFAP1, LAMC1, SEMA6A
Column: v1.xml-Table_3-Gene

Paper: PMC11624108
